Paper: PMC10234783
Source: Rummagene, which extracts columns of genes from supplementary tables. Genes are given as human symbols even where the study used another organism, and not in the table's order.

Column: TCA-14-1520.nxml--Gene_name
Caption: tumor tissues, seven gene amplification mutations included CDK4 (Mutation abundance, MA:1.57), AKT2 (MA:1.65), CCND2 (MA:1.6**3**)  Whole exon sequencing somatic variation test results (mutation abundance ≥3%)LRP1BTAS2R8PRRC2AOR51G1PCDHAC2C4orf17UGT1AOR5D16TOPAZ1SYT4APCDD1LITPR1PPP1R3CKIF21BPVRL3PANK4C5orf42C19orf54
Genes (17): ACTMAP, APCDD1L, C4orf17, CPLANE1, ITPR1, KIF21B, LRP1B, NECTIN3, OR51G1, OR5D16, PANK4, PCDHAC2, PPP1R3C, PRRC2A, SYT4, TAS2R8, TOPAZ1
